Paper: PMC5511239
Gene lists read by software from the paper's tables and supplementary files (Rummagene). Names were converted to human gene symbols, whatever the organism studied; row order is not kept.

Column: onc2016502a.nxml--Gene_symbol
Caption: repression of many target genes by p53, however, have been contradicted in the literature (**Table 2**)  Genes reported as being directly repressed by p53, and contradictory findingsABCB1 (MDR1)ANLNBCL2BIRC5 (Survivin)BNIP3CCNB1CCNB2CD44CDC20CDC25BCDC25CCDK1 (CDC2)CKS2CRYZECT2HSPA8ID2LASP1MAD1L1ME1ME2ME3NEK2PCNAPLK1POLD1PRC1PTK2 (FAK)RAD51SCDTPT1 (TCTP)
Genes (39): ABCA12 AEN ANKRA2 BAX BLOC1S2 BTG2 CCNG1 CDKN1A CMBL CYFIP2 DDB2 DRAM1 FAS FBXO22 FBXW7 GADD45A GDF15 GPR87 MDM2 NINJ1 PGF PLK2 PLK3 POLH PPM1D PSTPIP2 RPS27L RRM2B SERTAD1 SESN1 SULF2 SUSD6 TIGAR TNFRSF10B TP53I3 TP53INP1 TRIAP1 XPC ZMAT3

Column: onc2016502a.nxml--Gene_symbol_1
Genes (39): ACER2 ANXA4 APOBEC3C ASCC3 ASTN2 ATF3 BBC3 CCDC90B CES2 CPE DCP1B DNAI3 DYRK3 EDA2R ENC1 EPHA2 FAM13C FDXR FOSL1 GASK1B HSPA4L INKA2 ISCU KITLG LIF NADSYN1 NTPCR ORAI3 PGPEP1 PHLDA3 SERPINB5 SESN2 SLC12A4 SLC30A1 TM7SF3 TMEM68 TRAF4 TRIM22 ZNF561

Column: onc2016502a.nxml--Gene_symbol_2
Genes (38): ARHGEF3 CD82 CDIP1 CERS5 CSF1 DUSP14 EPS8L2 FUCA1 GRHL3 HHAT IER5 IGDCC4 IKBIP LAPTM5 MAST4 MICALL1 MIMS2 PADI4 PANK1 PLCL2 PMAIP1 PRDM1 PRKAB1 PTP4A1 RAP2B RNF19B RRAD SAC3D1 SPATA18 SYTL1 TGFA TLR3 TNFRSF10D TSPAN11 VWCE ZNF219 ZNF337 ZNF79

Column: onc2016502a.nxml--Gene
Genes (26): ANLN BCL2 BNIP3 CCNB1 CCNB2 CD44 CDC20 CDC25B CDC25C CKS2 CRYZ ECT2 HSPA8 ID2 LASP1 MAD1L1 ME1 ME2 ME3 NEK2 PCNA PLK1 POLD1 PRC1 RAD51 SCD

Column: onc2016502x4.xlsx-Tabelle1-ensembl_ID
Caption: Click here for additional data file
Genes (340): ABCA12 ABHD4 ABTB2 ACER2 ACTA2 ACYP2 ADGRG1 AEN AIFM2 AK3 AKAP9 ALDH1A3 ALOX5 AMOTL1 AMZ2 ANKRA2 ANXA4 APAF1 APOBEC3C APOBEC3H ARC ARHGEF3 ARVCF ASCC3 ASTN2 ATF3 BAX BBC3 BBS2 BCL2L1 BCL6 BHLHE40 BLCAP BLOC1S2 BMP7 BORCS7 BTBD10 BTG1 BTG2 BTG3 CAPN2 CASP6 CATSPERG CAV1 CAVIN2 CCDC51 CCDC90B CCNG1 CCNK CD82 CDH8 CDIP1 CDKN1A CEL CERS5 CES2 CFLAR CGB7 CHST14 CLCA2 CLDN1 CLP1 CMBL COBLL1 COL7A1 COQ8A CPE CPEB2 CPEB4 CPSF4 CROT CSF1 CSNK1G1 CYFIP2 CYP4F3 CYRIA DAPK1 DCP1B DDB2 DDIT4 DDR1 DGKA DHRS3 DNAI3 DNAJB2 DOCK8 DRAM1 DUSP11 DUSP14 DUSP5 DUSP7 DYRK3 E2F7 EBI3 EDA2R EDN2 EFNB1 EI24 EML2 ENC1 ENPP2 EPHA2 EPN3 EPS8L2 ETV7 FAM13C FAS FBXO22 FBXO32 FBXW7 FCHO2 FCHSD2 FDXR FHL2 FLRT2 FOSL1 FUCA1 GADD45A GASK1B GBE1 GCC2 GDF15 GLS2 GNAI1 GPC1 GPR87 GPX1 GRHL3 HES1 HES2 HHAT HSD17B3 HSPA4L ICOSLG IER5 IGDCC4 IGFBP7 IKBIP IL1B INKA2 INPP1 INSYN2A ISCU ISYNA1 ITGA3 JAG1 KCNN4 KITLG KLHDC7A KRT15 KRT8 KSR1 LACC1 LAPTM5 LCE1E LIF LIMK2 LMNA LPXN LRATD2 LRP1 LRPAP1 MAST4 MCC MDM2 METTL8 MFAP3L MICALL1 MIMS2 MKNK2 MLF2 MON2 MR1 MRPL49 MYBPHL MYLK MYO6 MYOF NADSYN1 NDUFAF8 NECTIN4 NEFL NFKBIA NHLH2 NINJ1 NKAIN4 NLRP1 NOTCH1 NTPCR NUPR1 NYNRIN ORAI3 P3H2 PADI4 PANK1 PANK2 PAQR7 PARD6G PCBP4 PCLO PCNA PDE4C PERP PGAP1 PGF PGPEP1 PHLDA3 PHPT1 PIDD1 PLCL2 PLCXD2 PLEKHF1 PLK2 PLK3 PLLP PLTP PLXNB1 PLXNB2 PMAIP1 PML POLH POU3F1 PPFIBP1 PPM1D PPM1J PPP1R3C PPP4R3A PRDM1 PRKAB1 PRKAB2 PRKX PRODH PSTPIP2 PTAFR PTP4A1 PTPRE PTPRU RABGGTA RAD51C RALGDS RAP2B RBM38 RETSAT REV3L RGL1 RGMA RGS16 RGS20 RHOC RNASE7 RND3 RNF144B RNF19B RPS19 RPS27L RRAD RRM2B S100A2 SAC3D1 SARS1 SCIN SCN2A SCN3B SCN4B SCRIB SDC4 SEMA3B SERPINB5 SERPINE1 SERTAD1 SESN1 SESN2 SFN SLC12A4 SLC25A45 SLC30A1 SLC44A5 SLC4A11 SLC9A1 SMAD3 SNX2 SOCS4 SPATA18 STAT3 STEAP3 STK17A STX6 SULF2 SUSD6 SYTL1 TAB3 TCAIM TEP1 TET2 TEX9 TGFA TIGAR TLR3 TM7SF3 TMEM63B TMEM68 TMEM8B TNFAIP8 TNFRSF10A TNFRSF10B TNFRSF10C TNFRSF10D TP53 TP53I11 TP53I3 TP53INP1 TP73 TRAF4 TRAK1 TRIAP1 TRIM22 TRIM32 TRIM38 TRIM5 TRIML2 TRIP6 TSGA10 TSKU TSLIG3C TSPAN11 UNC5B UQCC1 VCAN VDR VWCE XPC YPEL3 ZMAT3 ZNF195 ZNF219 ZNF337 ZNF385A ZNF488 ZNF561 ZNF79

Column: onc2016502x4.xlsx-Tabelle1-Gene_Symbol
Caption: Click here for additional data file
Genes (340): ABCA12 ABHD4 ABTB2 ACER2 ACTA2 ACYP2 ADGRG1 AEN AIFM2 AK3 AKAP9 ALDH1A3 ALOX5 AMOTL1 AMZ2 ANKRA2 ANXA4 APAF1 APOBEC3C APOBEC3H ARC ARHGEF3 ARVCF ASCC3 ASTN2 ATF3 BAX BBC3 BBS2 BCL2L1 BCL6 BHLHE40 BLCAP BLOC1S2 BMP7 BORCS7 BTBD10 BTG1 BTG2 BTG3 CAPN2 CASP6 CATSPERG CAV1 CAVIN2 CCDC51 CCDC90B CCNG1 CCNK CD82 CDH8 CDIP1 CDKN1A CEL CERS5 CES2 CFLAR CGB7 CHST14 CLCA2 CLDN1 CLP1 CMBL COBLL1 COL7A1 COQ8A CPE CPEB2 CPEB4 CPSF4 CROT CSF1 CSNK1G1 CYFIP2 CYP4F3 CYRIA DAPK1 DCP1B DDB2 DDIT4 DDR1 DGKA DHRS3 DNAI3 DNAJB2 DOCK8 DRAM1 DUSP11 DUSP14 DUSP5 DUSP7 DYRK3 E2F7 EBI3 EDA2R EDN2 EFNB1 EI24 EML2 ENC1 ENPP2 EPHA2 EPN3 EPS8L2 ETV7 FAM13C FAS FBXO22 FBXO32 FBXW7 FCHO2 FCHSD2 FDXR FHL2 FLRT2 FOSL1 FUCA1 GADD45A GASK1B GBE1 GCC2 GDF15 GLS2 GNAI1 GPC1 GPR87 GPX1 GRHL3 HES1 HES2 HHAT HRAS HSD17B3 HSPA4L ICOSLG IER5 IGDCC4 IGFBP7 IKBIP IL1B INKA2 INPP1 INSYN2A ISCU ISYNA1 ITGA3 JAG1 KCNN4 KITLG KLHDC7A KRT15 KRT8 KSR1 LACC1 LAPTM5 LCE1E LIF LIMK2 LMNA LPXN LRATD2 LRP1 LRPAP1 MAST4 MCC MDM2 METTL8 MFAP3L MICALL1 MIMS2 MKNK2 MLF2 MON2 MR1 MRPL49 MYBPHL MYLK MYO6 MYOF NADSYN1 NDUFAF8 NECTIN4 NEFL NFKBIA NHLH2 NINJ1 NKAIN4 NLRP1 NOTCH1 NTPCR NUPR1 NYNRIN ORAI3 P3H2 PADI4 PANK1 PANK2 PAQR7 PARD6G PCBP4 PCLO PCNA PDE4C PERP PGAP1 PGF PGPEP1 PHLDA3 PHPT1 PIDD1 PLCL2 PLCXD2 PLEKHF1 PLK2 PLK3 PLLP PLTP PLXNB1 PLXNB2 PMAIP1 PML POLH POU3F1 PPFIBP1 PPM1D PPM1J PPP1R3C PPP4R3A PRDM1 PRKAB1 PRKAB2 PRKX PRODH PSTPIP2 PTAFR PTP4A1 PTPRE PTPRU RABGGTA RAD51C RALGDS RAP2B RBM38 RETSAT REV3L RGL1 RGMA RGS16 RGS20 RHOC RNASE7 RND3 RNF144B RNF19B RPS19 RPS27L RRAD RRM2B S100A2 SAC3D1 SCIN SCN2A SCN3B SCN4B SCRIB SDC4 SEMA3B SERPINB5 SERPINE1 SERTAD1 SESN1 SESN2 SFN SLC12A4 SLC25A45 SLC30A1 SLC44A5 SLC4A11 SLC9A1 SMAD3 SNX2 SOCS4 SPATA18 STAT3 STEAP3 STK17A STX6 SULF2 SUSD6 SYTL1 TAB3 TCAIM TEP1 TET2 TEX9 TGFA TIGAR TLR3 TM7SF3 TMEM63B TMEM68 TMEM8B TNFAIP8 TNFRSF10A TNFRSF10B TNFRSF10C TNFRSF10D TP53 TP53I11 TP53I3 TP53INP1 TP73 TRAF4 TRAK1 TRIAP1 TRIM22 TRIM32 TRIM38 TRIM5 TRIML2 TRIP6 TSGA10 TSKU TSLIG3C TSPAN11 UNC5B UQCC1 VCAN VDR VWCE XPC YPEL3 ZMAT3 ZNF195 ZNF219 ZNF337 ZNF385A ZNF488 ZNF561 ZNF79

Column: onc2016502x2.xlsx-Tabelle1-Ensembl_ID
Caption: Click here for additional data file
Genes (340): ABCA12 ABCB1 ACAD11 ACTA2 AEN AFP AGT AGTR1 AIFM1 AIFM2 ALOX5 ANLN ANXA1 APAF1 APC APEX1 APOB APOBEC1 AR ARID3A ARNT2 ATF3 ATR BAK1 BANP BAX BBC3 BCL2 BCL2L14 BCL6 BDKRB2 BID BIRC5 BNIP3 BNIP3L BRCA2 BTG2 BTG3 CASP1 CASP10 CASP6 CAV1 CBL CCN3 CCNB1 CCNB2 CCNG1 CCNK CD44 CD82 CDC20 CDC25B CDC25C CDIP1 CDK1 CDKN1A CDKN2A CEL CERS6 CES2 CGB7 CHEK1 CHMP4C CKM CKS2 COL18A1 COMT CPT1C CRYZ CSF1 CST3 CST5 CTF1 CTSD CX3CL1 CYFIP2 CYP21A2 DAPK1 DDB2 DDR1 DEF6 DGKZ DHRS3 DKK1 DNMT1 DRAM1 DSP DUSP1 DUSP2 DUSP4 DUSP5 DUSP6 DUT E2F7 ECT2 EDA2R EDN2 EGFR EGR2 EPCAM EPHA2 ERAP1 ERCC1 ESR1 F2R FANCC FAS FBXO22 FDFT1 FDPS FDXR FLT1 FOS FOXF1 FOXP3 FUCA1 FZD2 GAD2 GADD45A GAMT GBP1 GCH1 GDF15 GDF9 GFI1 GLS2 GPR87 GPX1 GSTP1 HAMP HDC HIC1 HMGCLL1 HMGCR HNF4A HPSE HRAS HSP90AB1 HSPA8 HTT ID2 IER3 IER5 IFI16 IGF1R IGFBP3 IRF2BP2 IRF5 IRF9 ISCU KIAA0513 KITLG KLLN KRT14 KRT8 LARP1 LASP1 LDLR LGALS3 LIF LIMK2 LMNA LONP1 LPIN1 MAD1L1 MAP4 MAP4K4 MAPK8 MB MDM2 ME1 ME2 ME3 MET MFN2 MLH1 MMP2 MPZL2 MSH2 MTA1 MVK MYC MYOG NANOG NCF2 NDRG1 NEK2 NINJ1 NLRC4 NOL3 NOS3 NOTCH1 NR0B2 NSG1 ODC1 OGN ORM2 PADI4 PANK1 PAX2 PCBP4 PCDH10 PCNA PEBP1 PERP PGF PHF1 PHLDA3 PIDD1 PIK3CA PKD1 PLAAT4 PLAGL1 PLK1 PLK2 PLK3 PLTP PMAIP1 PML PMS2 POLD1 POLH POMC PPARGC1A PPARGC1B PPM1D PPM1J PRAP1 PRC1 PRDM1 PRKAB1 PRKN PRODH PROM1 PSRC1 PTCHD4 PTEN PTGS2 PTK2 PTP4A1 PTPN6 PTTG1 PYCARD RAB6C RABGGTA RAD17 RAD23A RAD51 RAP2B RARA RB1 RBM38 RBPJ RCHY1 RECQL4 RFC4 RGCC RHOC RND3 RNF144B RPS27L RRAD RRM2B RTN4 S100A2 S100A9 SALL2 SCD SCN3B SEMA3B SEMA3F SERPINA6 SERPINB5 SERPINE1 SESN1 SGK1 SH2D1A SHBG SIAH1 SIVA1 SLC2A4 SLC38A2 SLC6A6 SLC7A11 SPATA18 STAG1 STX6 SUB1 SULF2 SUSD6 SYK TBXAS1 TDG TFAP2A TFAP2C TFF2 TGFA TGM2 TIGAR TLR10 TLR2 TLR3 TLR4 TLR5 TLR6 TLR8 TNFRSF10A TNFRSF10B TNFSF9 TP53 TP53AIP1 TP53BP1 TP53I3 TP53INP1 TP63 TP73 TPT1 TRAF4 TRIAP1 TRIM22 TRIM32 TRPC7 TSC2 TYRP1 UBD UBTD1 ULK1 ULK2 UNC5A UTF1 VCAN VDR VSIR XPC XPO1 YPEL3 YWHAG ZFP36 ZMAT3 ZNF79

Column: onc2016502x2.xlsx-Tabelle1-Gene_Symbol
Caption: Click here for additional data file
Genes (341): ABCA12 ABCB1 ACAD11 ACTA2 AEN AFP AGT AGTR1 AIFM1 AIFM2 ALOX5 ANLN ANXA1 APAF1 APC APEX1 APOB APOBEC1 AR ARID3A ARNT2 ATF3 ATR BAK1 BANP BAX BBC3 BCL2 BCL2L14 BCL6 BDKRB2 BHLHE40 BID BIRC5 BNIP3 BNIP3L BRCA2 BTG2 BTG3 CASP1 CASP10 CASP6 CAV1 CBL CCNB1 CCNB2 CCNG1 CCNK CD44 CD82 CDC20 CDC25B CDC25C CDIP1 CDK1 CDKN1A CDKN2A CEL CERS6 CES2 CGB7 CHEK1 CHMP4C CKM CKS2 COL18A1 COMT CPT1C CRYZ CSF1 CST3 CST5 CTF1 CTSD CX3CL1 CYFIP2 CYP21A2 DAPK1 DDB2 DDR1 DEF6 DGKZ DHRS3 DKK1 DNMT1 DRAM1 DSP DUSP1 DUSP2 DUSP4 DUSP5 DUSP6 DUT E2F7 ECT2 EDA2R EDN2 EGFR EGR2 EPCAM EPHA2 ERAP1 ERCC1 ESR1 F2R FANCC FAS FBXO22 FDFT1 FDPS FDXR FLT1 FOS FOXF1 FOXP3 FUCA1 FZD2 GAD2 GADD45A GAMT GBP1 GCH1 GDF15 GDF9 GFI1 GLS2 GPR87 GPX1 GSTP1 HAMP HDC HIC1 HMGCLL1 HMGCR HNF4A HPSE HRAS HSP90AB1 HSPA8 HTT ID2 IER3 IER5 IFI16 IGF1R IGFBP3 IRF2BP2 IRF5 IRF9 ISCU KIAA0513 KITLG KLLN KRT14 KRT8 LARP1 LASP1 LDLR LGALS3 LIF LIMK2 LMNA LONP1 LPIN1 MAD1L1 MAP4 MAP4K4 MAPK8 MB MDM2 ME1 ME2 ME3 MET MFN2 MLH1 MMP2 MPZL2 MSH2 MTA1 MVK MYC MYOG NANOG NCF2 NDRG1 NEK2 NINJ1 NLRC4 NOL3 NOS3 NOTCH1 NR0B2 NSG1 ODC1 OGN ORM2 PADI4 PANK1 PAX2 PCBP4 PCDH10 PCNA PEBP1 PERP PGF PHF1 PHLDA3 PIDD1 PIK3CA PKD1 PLAAT4 PLAGL1 PLK1 PLK2 PLK3 PLTP PMAIP1 PML PMS2 POLD1 POLH POMC PPARGC1A PPARGC1B PPM1D PPM1J PRAP1 PRC1 PRDM1 PRKAB1 PRKN PRODH PROM1 PSRC1 PTCHD4 PTEN PTGS2 PTK2 PTP4A1 PTPN6 PTTG1 PYCARD RAB6C RABGGTA RAD17 RAD23A RAD51 RAP2B RARA RB1 RBM38 RBPJ RCHY1 RECQL4 RFC4 RGCC RHOC RND3 RNF144B RPS27L RRAD RRM2B RTN4 S100A2 S100A9 SALL2 SCD SCN3B SEMA3B SEMA3F SERPINA6 SERPINB5 SERPINE1 SESN1 SGK1 SH2D1A SHBG SIAH1 SIVA1 SLC2A4 SLC38A2 SLC6A6 SLC7A11 SOD2 SPATA18 STAG1 STX6 SUB1 SULF2 SUSD6 SYK TBXAS1 TDG TFAP2A TFAP2C TFF2 TGFA TGM2 TIGAR TLR10 TLR2 TLR3 TLR4 TLR5 TLR6 TLR8 TNFRSF10A TNFRSF10B TNFSF9 TP53 TP53AIP1 TP53BP1 TP53I3 TP53INP1 TP63 TP73 TPT1 TRAF4 TRIAP1 TRIM22 TRIM32 TRPC7 TSC2 TYRP1 UBD UBTD1 ULK1 ULK2 UNC5A UTF1 VCAN VDR VSIR XPC XPO1 YPEL3 YWHAG ZFP36 ZMAT3 ZNF79

Column: onc2016502x2.xlsx-Tabelle1-name_published
Caption: Click here for additional data file
Genes (259): ABCA12 AEN AFP AIFM1 AIFM2 ALOX5 APAF1 APC APEX1 APOB APOBEC1 AR ARC ARHGAP24 ARID3A ARNT2 ATF3 ATR BANP BAX BBC3 BCL2 BCL2L14 BCL6 BDKRB2 BHLHE40 BID BNIP3 BNIP3L BRCA2 BTG3 CASP1 CASP6 CAV1 CBL CCN3 CCNB1 CCNB2 CD44 CDC20 CDC25B CDC25C CDIP1 CDKN2A CEL CERS6 CGB7 CHEK1 CHMP4C CKS2 COL18A1 COMT CPT1C CRYZ CSF1 CSHL1 CYFIP2 CYP21A2 DDB2 DDR1 DGKZ DNMT1 DRAM1 DSP DUSP1 DUSP4 DUSP5 DUSP6 DUT E2F7 ECT2 EDA2R EGFR EGR2 EPHA2 ERAP1 ERCC1 ESR1 FANCC FAS FBXO22 FDFT1 FDPS FDXR FLT1 FOS FOXF1 FOXP3 FUCA1 FZD2 GAD2 GAMT GBP1 GCH1 GDF15 GDF9 GFI1 GLS2 GPR87 GPX1 GSTP1 HAMP HDC HIC1 HNF4A HPSE HRAS HSPA8 HTT ID2 IER3 IER5 IFI16 IRF2BP2 IRF5 IRF9 ISCU KIAA0513 KITLG KRT14 KRT8 LARP1 LASP1 LDLR LIF LIMK2 LMNA LONP1 LPIN1 MAP4K4 MAPK8 ME1 ME2 ME3 MFN2 MLH1 MMP2 MPZL2 MSH2 MTA1 MVK MYC MYOG NANOG NCF2 NDRG1 NEK2 NINJ1 NOTCH1 NR0B2 NSG1 OGN ORM2 PADI4 PANK1 PAX2 PCBP4 PCDH10 PCNA PEBP1 PERP PGF PHLDA3 PIDD1 PIK3CA PKD1 PLK1 PLK3 PLTP PMAIP1 PML PMS2 POLD1 POLH POMC PPM1D PPM1J PRAP1 PRC1 PRDM1 PRKAB1 PRODH PROM1 PSRC1 PTEN PTK2 PTP4A1 PTPN6 PTTG1 RAB6C RAD17 RAD23A RAD51 RAP2B RARA RB1 RBM38 RECQL4 RFC4 RGCC RHOC RND3 RNF144B RPS27L RRAD S100A2 S100A9 SALL2 SCN3B SEMA3B SEMA3F SERPINB5 SERPINE1 SESN1 SHBG SIVA1 SLC2A4 SLC7A11 SPATA18 STAG1 STX6 SULF2 SUSD6 SYK TDG TFAP2A TFF2 TGFA TGM2 TIGAR TLR10 TLR2 TLR3 TLR4 TLR5 TLR6 TLR8 TLR9 TNFRSF10B TNFSF9 TP53 TP53BP1 TP53INP1 TPT1 TRAF4 TRIM32 TRPC7 TSC2 UBD UBTD1 ULK1 ULK2 UNC5A VCAN VDR XPC YPEL3 ZMAT3 ZNF79
